Paper: PMC7692499 (part 5 of 14)
Gene lists read by software from the paper's tables and supplementary files (Rummagene). Names were converted to human gene symbols, whatever the organism studied; row order is not kept.

Column: 41598_2020_77777_MOESM1_ESM.xlsx-Supplementary_Table_3-Unnamed_287
Caption: The 20**1**  Supplementary tables
Genes (48): HDAC5, CHI3L1, RABEP1, GNAI3, SGMS1, ATP6V1H, TSPO, VASP, HDAC1, ATRX, SRXN1, PPP1R8, H2AX, AURKA, POLQ, GOT1, ATP6V0A1, DLG5, PES1, DTL, ABCB9, PCLAF, B4GALT2, EPB41, DBT, CCR1, CLP1, F2RL1, BMP2, MRTO4, PLAT, STEAP3, CDCA2, FGF13, HK2, XRCC2, CCNB2, HR, TGFB1, EZH1, ID4, SLC25A28, RER1, NOTCH2, GUCY1A1, CYBB, MAPK8IP2, TYMS

Column: 41598_2020_77777_MOESM1_ESM.xlsx-Supplementary_Table_3-Unnamed_288
Caption: The 20**1**  Supplementary tables
Genes (38): KCNIP2, ID4, KIF3C, UBE2I, VASP, CDCA2, BMP2, XRCC2, ARHGDIG, CYCS, FGF13, HDAC5, AAAS, CAPZB, NCSTN, EPB41, NDUFB8, ABCD3, PCNA, B4GALT2, PCLAF, IGFBP2, DOCK9, PTPN6, TYMS, TSPO, DTNB, SF3A3, DBT, RER1, PLAT, SMC4, L1CAM, ELOA, HKDC1, RAD54L, SGMS1, SRXN1

Column: 41598_2020_77777_MOESM1_ESM.xlsx-Supplementary_Table_3-Unnamed_289
Caption: The 20**1**  Supplementary tables
Genes (33): CDCA2, GNAI3, TP53, ATP6V1H, ETHE1, TMEM97, GOT1, SRXN1, AAAS, VASP, RICTOR, TYMS, HR, ID4, ELOA, DBT, SLC25A28, CYBB, CAPZB, ABCD3, DLG4, MRTO4, CYCS, SF3A3, ITPK1, CDKAL1, NUMA1, SPRY4, GABBR1, NFYC, F2RL1, DOCK9, STAM

Column: 41598_2020_77777_MOESM1_ESM.xlsx-Supplementary_Table_3-Unnamed_290
Caption: The 20**1**  Supplementary tables
Genes (28): DLG4, ABI1, HDAC1, PCLAF, UROS, PEF1, GNAI3, ITPK1, TYRO3, B4GALT2, STAM, NUMA1, CYCS, DOCK9, HR, FGF13, PLAT, ELOA, ATRX, CLP1, TMEM97, CYBB, BCL10, TGFB1, NEGR1, HKDC1, CENPA, GCNT2

Column: 41598_2020_77777_MOESM1_ESM.xlsx-Supplementary_Table_3-Unnamed_291
Caption: The 20**1**  Supplementary tables
Genes (63): YWHAB, IDI1, XRCC2, TAF12, TYMS, POLR1D, RER1, RIPK2, MTF2, FSTL1, STAM, DTL, IGFBP2, RICTOR, CDKAL1, NFYC, HOPX, TP53, ABI1, POLQ, CYBB, PPP1R8, LCAT, MRTO4, RBL1, NEGR1, BIRC5, VASP, SERBP1, CDCA2, TMEM97, KIF1B, PCNA, CHEK1, F2RL1, TYRO3, HS3ST1, GNAI3, MDK, SHC3, DST, TLE3, GCNT2, BMP2, HDAC5, CCNB2, ATP6V1E1, ARHGDIG, DOCK9, ATP6V0A1, POSTN, AKT2, AURKA, HDAC1, BCL10, SRXN1, MOV10, HKDC1, DBT, UROS, WDR37, DOP1A, RRM2

Column: 41598_2020_77777_MOESM1_ESM.xlsx-Supplementary_Table_3-Unnamed_292
Caption: The 20**1**  Supplementary tables
Genes (33): MRTO4, BUB3, SGMS1, ATP6V1H, MAPK9, ID4, VASP, CENPA, NCOA7, ABCD3, RAD54L, CYBB, SLC25A28, GOT1, TP53, L1CAM, SMOC1, SF3A3, B4GALT2, PCLAF, ABI1, NFYC, ATP6V0A1, ELOA, CYCS, RICTOR, SMC4, PES1, RIPK2, NUMA1, PPP1R8, DOCK9, KIF1B

Column: 41598_2020_77777_MOESM1_ESM.xlsx-Supplementary_Table_3-Unnamed_293
Caption: The 20**1**  Supplementary tables
Genes (38): HKDC1, PLAT, ITPK1, DOCK9, BUB3, DST, DLG5, CYBB, STEAP3, CDCA2, NDUFB8, PES1, ABCD3, TYRO3, CHI3L1, SERTAD3, BCL2L2, CAPZB, PCNA, CCR1, SRXN1, SLC25A28, HR, MOV10, FSTL1, PCLAF, DNAJC12, RAD54L, ETHE1, H2AX, GNAI3, VASP, AAAS, ID4, NCSTN, POLQ, KCNIP2, ATP6V1E1

Column: 41598_2020_77777_MOESM1_ESM.xlsx-Supplementary_Table_3-Unnamed_294
Caption: The 20**1**  Supplementary tables
Genes (38): RABEP1, SPRY4, NOTCH2, HR, FGF13, BCL10, KCNIP2, PES1, BCL2L2, HDAC1, ATP6V1E1, ARHGDIG, DLG4, B4GALT2, BUB3, POLQ, E2F7, DOCK9, SMOC1, ELOA, HK2, HDAC5, IGFBP2, DLG5, UBE2I, SERTAD3, NCOA7, CYCS, PPP1R8, CDCA2, HMMR, NFYC, GABBR1, H2AX, PLAT, MRTO4, TP53, ABCD3

Column: 41598_2020_77777_MOESM1_ESM.xlsx-Supplementary_Table_3-Unnamed_295
Caption: The 20**1**  Supplementary tables
Genes (53): TGFB1, NCOA7, WDR37, PES1, DOP1A, BMP2, MOV10, SF3A3, ATP6V1H, AAAS, TUBGCP2, TUBB, PSMB2, CYCS, SLC25A28, HR, FGF13, DTNB, TP53, H2AX, ETHE1, TYMS, HS3ST1, BCL10, XRCC2, DTL, MAPK8IP2, HEY1, SCP2, MTF2, HK2, DOCK9, TSPO, E2F7, ITPK1, GABBR1, NLGN2, SDC1, L1CAM, ABI1, IDI1, PCNA, CCR1, UROS, PPP1R8, YWHAB, TMEM97, SRXN1, SERTAD3, SPRY4, RER1, NDUFB8, FSTL1

Column: 41598_2020_77777_MOESM1_ESM.xlsx-Supplementary_Table_3-Unnamed_296
Caption: The 20**1**  Supplementary tables
Genes (33): GOT1, RIT1, EVI5, MOV10, POLQ, DLG5, DLG4, TLX1, SGMS1, H2AX, ATP6V1H, GNAI3, ITPK1, KCNIP2, RAD54L, AAAS, HKDC1, BUB3, PPP1R8, SNAP91, CCNE1, NUMA1, SF3A3, AURKA, MRTO4, SMC4, DOCK9, TGFB1, RIPK2, L1CAM, AKR1A1, NCOA7, BCL2L2

Column: 41598_2020_77777_MOESM1_ESM.xlsx-Supplementary_Table_3-Unnamed_297
Caption: The 20**1**  Supplementary tables
Genes (43): ATP6V1E1, E2F7, ATP6V0A1, DST, NCOA7, RBL1, ATRX, CDCA2, POLQ, ABCD3, GNAI3, DLG4, CDC6, TGFB1, MOV10, MTF2, SF3A3, MDK, AAAS, RIT1, GCNT2, SNAP91, CYBB, AKR1A1, FSTL1, NFYC, B4GALT2, DOCK9, WASF2, AURKA, CLP1, RAD54L, NEGR1, TYRO3, ITPK1, PPP1R8, NLGN2, F2RL1, PCLAF, NUMA1, TUBGCP2, SGMS1, DLG5

Column: 41598_2020_77777_MOESM1_ESM.xlsx-Supplementary_Table_3-Unnamed_298
Caption: The 20**1**  Supplementary tables
Genes (33): KIF5C, CDC6, DLG4, UROS, RICTOR, FSTL1, HR, CCNE1, MRTO4, HDAC1, GNAI3, DTL, TYMS, H2AX, MOV10, UBE2I, IGFBP2, SRXN1, ID4, CDCA2, DLG5, NCOA7, ATP6V1E1, GOT1, PES1, VASP, TMEM97, AAAS, EZH1, NLGN2, PSMB2, AKR1A1, NEGR1

Column: 41598_2020_77777_MOESM1_ESM.xlsx-Supplementary_Table_3-Unnamed_299
Caption: The 20**1**  Supplementary tables
Genes (43): FGF13, TMEM97, VASP, CCR1, TOP2A, DBT, ATRX, TYMS, STAM, AKT2, DOCK9, CDCA2, AAAS, RER1, ABCB9, CYCS, PSMB2, KCNIP2, POSTN, BIRC5, F2RL1, SLC25A28, PEF1, SHC3, HYCC2, IDI1, MAPK8IP2, NDUFB8, RABEP1, B4GALT2, SMOC1, RRM2, UROS, XRCC2, ITPK1, GNAI3, ATP6V1E1, CYBB, TYRO3, NFYC, HK2, SGMS1, SMC4

Column: 41598_2020_77777_MOESM1_ESM.xlsx-Supplementary_Table_3-Unnamed_300
Caption: The 20**1**  Supplementary tables
Genes (38): DOCK9, PES1, TYMS, ELOA, HKDC1, ABCD3, PLAT, GCNT2, NEGR1, MOV10, IGFBP2, HDAC1, MAPK8IP2, DLG5, RAD54L, CDCA2, PCLAF, TMEM97, ABI1, EZH1, SF3A3, B4GALT2, DLG4, ATP6V1H, POLR1D, YWHAB, EPB41, SGMS1, SNAP91, GOT1, ATRX, SMOC1, PPP1R8, MDK, TP53, STAM, KCNIP2, VASP

Column: 41598_2020_77777_MOESM1_ESM.xlsx-Supplementary_Table_3-Unnamed_301
Caption: The 20**1**  Supplementary tables
Genes (38): GABBR1, NCOA7, HKDC1, ABCD3, NEGR1, ITPK1, STEAP3, DLG5, NDUFB8, TUBGCP2, SCP2, PCNA, RAD54L, ETHE1, RBL1, DBT, TMEM97, CYBB, MTF2, POLR1D, FGF13, L1CAM, SERTAD3, TGFB1, ATP6V1E1, PES1, POLQ, AAAS, RER1, MDK, CHI3L1, COL3A1, CYCS, NOTCH2, FOXM1, HR, SF3A3, HEY1

Column: 41598_2020_77777_MOESM1_ESM.xlsx-Supplementary_Table_3-Unnamed_302
Caption: The 20**1**  Supplementary tables
Genes (28): HR, ABCD3, SMOC1, ARHGDIG, TAF12, NLGN2, DLG4, CCNB2, BCL10, HS3ST1, CLP1, TLE3, SRXN1, OAT, MRTO4, SF3A3, B4GALT2, RIT1, RAD54L, CYBB, MDK, ATP6V1H, TYRO3, TGFB1, FSTL1, CDC6, PES1, YWHAB

Column: 41598_2020_77777_MOESM1_ESM.xlsx-Supplementary_Table_3-Unnamed_303
Caption: The 20**1**  Supplementary tables
Genes (38): HDAC5, SMOC1, DST, STAM, POLR1D, GOT1, PSMB2, CHI3L1, ARHGDIG, DBT, DOCK9, PLAT, ELOA, NOTCH2, TP53, CDCA2, TLX1, EVI5, E2F7, DTNB, IGFBP2, RIPK2, CAPZB, CYCS, NEGR1, GABBR1, GCNT2, MRTO4, L1CAM, BCL10, ATP6V1H, CDKAL1, PES1, ABI1, SLC25A28, SERTAD3, HKDC1, RICTOR

Column: 41598_2020_77777_MOESM1_ESM.xlsx-Supplementary_Table_3-Unnamed_304
Caption: The 20**1**  Supplementary tables
Genes (33): HR, CYCS, MRTO4, CDCA2, SRXN1, NLGN2, KCNIP2, DTNB, ITPK1, MTF2, ABCB9, ATP6V1E1, MDK, PPP1R8, TYRO3, FGF13, BCL2L2, CYBB, ATP6V0A1, IGFBP2, FOXM1, HDAC1, DST, NUMA1, DLG5, BUB3, DBT, B4GALT2, ATRX, RER1, TGFB1, SLC25A28, ABCD3

Column: 41598_2020_77777_MOESM1_ESM.xlsx-Supplementary_Table_3-Unnamed_305
Caption: The 20**1**  Supplementary tables
Genes (28): BUB3, SF3A3, VASP, CDCA2, ID4, TGFB1, FSTL1, NCOA7, NLGN2, CYCS, ARHGDIG, CHI3L1, RER1, ATP6V1E1, PLAT, L1CAM, H2AX, SERTAD3, ASPM, GOT1, KCNIP2, TP53, PSMB2, NCSTN, ABI1, HKDC1, MTF2, AAAS

Column: 41598_2020_77777_MOESM1_ESM.xlsx-Supplementary_Table_3-Unnamed_306
Caption: The 20**1**  Supplementary tables
Genes (53): NUMA1, DTNB, EZH1, PSENEN, TP53, TLE3, NCOA7, HDAC5, HKDC1, RICTOR, DTL, HK2, RAD54L, NEGR1, CLP1, BCL2L2, SLC25A28, CYBB, PPP1R8, TSPO, CCR1, DLG4, PLAT, CYCS, SERBP1, RIPK2, ATP6V1H, SMOC1, E2F7, RABEP1, SPRY4, HS3ST1, LCAT, SNAP91, BUB3, RIT1, CHI3L1, COL3A1, ATRX, ETHE1, RER1, XRCC2, GABBR1, DST, AKT2, CAPZB, PES1, POLQ, ABCD3, ARHGDIG, ID4, PSMB2, CDKAL1

Column: 41598_2020_77777_MOESM1_ESM.xlsx-Supplementary_Table_3-Unnamed_307
Caption: The 20**1**  Supplementary tables
Genes (28): DBT, HS3ST1, RICTOR, GABBR1, KIF3C, TYMS, SLC25A28, NLGN2, VASP, RBL1, CDKAL1, MTF2, XRCC2, DOCK9, AAAS, EVI5, SERTAD3, RIPK2, HK2, RER1, LCAT, ARHGDIG, HR, SRXN1, ABCD3, BCL2L2, BUB3, L1CAM

Column: 41598_2020_77777_MOESM1_ESM.xlsx-Supplementary_Table_3-Unnamed_308
Caption: The 20**1**  Supplementary tables
Genes (48): TMEM97, MDK, ETHE1, SHC3, DLG5, TGFB1, HK2, RRM2, MRTO4, ATP6V1E1, NUMA1, DBT, YWHAB, AURKA, TRIB1, ATRX, ITPK1, GOT1, TP53, MOV10, ABCB9, DAP, CYBB, STEAP3, SPRY4, HYCC2, AAAS, ID4, MDH1, MAPK8IP2, SLC25A28, BIRC5, NOTCH2, PLAT, RIPK2, TYMS, DTL, SERBP1, B4GALT2, KCNIP2, SF3A3, RABEP1, FSTL1, BMP2, BUB3, DLG4, STAM, BCL2L2

Column: 41598_2020_77777_MOESM1_ESM.xlsx-Supplementary_Table_3-Unnamed_309
Caption: The 20**1**  Supplementary tables
Genes (38): DLG5, PCLAF, BUB3, GABBR1, ATP6V1E1, STAM, SRXN1, NDUFB8, EPB41, ELOA, WDR37, SERTAD3, ID4, HYCC2, HDAC5, CYCS, SF3A3, CYBB, HDAC1, BCL10, F2RL1, SLC25A28, E2F7, L1CAM, CCR1, ITPK1, B4GALT2, BCL2L2, MRTO4, NEGR1, CDCA2, RAD54L, PCNA, DOCK9, HK2, SPRY4, AAAS, ABI1

Column: 41598_2020_77777_MOESM1_ESM.xlsx-Supplementary_Table_3-Unnamed_310
Caption: The 20**1**  Supplementary tables
Genes (33): UBE2I, ELOA, RER1, ARHGDIG, PCLAF, VASP, PTPN6, GABBR1, DLG4, GCNT2, TMEM97, EXO1, NUMA1, FGF13, NCOA7, PSMB2, TGFB1, ABCD3, MOV10, XRCC2, BUB3, LCAT, HDAC1, CDKAL1, GNAI3, SF3A3, MDH1, TP53, FSTL1, IGFBP2, TYMS, WASF2, IDI1

Column: 41598_2020_77777_MOESM1_ESM.xlsx-Supplementary_Table_3-Unnamed_311
Caption: The 20**1**  Supplementary tables
Genes (28): NUMA1, AURKA, SF3A3, RAD54L, MAPK8IP2, AAAS, EZH1, NOTCH2, HKDC1, GNAI3, SGMS1, DST, POLQ, PPP1R8, CDCA2, NCOA7, ABI1, DLG4, FGF13, RIT1, ID4, STAM, ABCD3, GOT1, TYMS, PCLAF, VASP, UROS

Column: 41598_2020_77777_MOESM1_ESM.xlsx-Supplementary_Table_3-Unnamed_312
Caption: The 20**1**  Supplementary tables
Genes (43): TGFB1, TLE3, GNAI3, RIPK2, EVI5, MRTO4, BCL2L2, HYCC2, TYMS, PES1, DLG4, NLGN2, SERTAD3, PCLAF, SGMS1, TSPO, ATP6V1H, VASP, PEF1, HS3ST1, CYBB, COL3A1, GOT1, CCR1, SLC25A28, SMOC1, DST, EZH1, B4GALT2, CDKAL1, ELOA, F2RL1, NCOA7, PLAT, RAD54L, ID4, BUB3, AURKA, STAM, DNAJC12, LCAT, ATP6V1E1, GUCY1A1

Column: 41598_2020_77777_MOESM1_ESM.xlsx-Supplementary_Table_3-Unnamed_313
Caption: The 20**1**  Supplementary tables
Genes (58): NDUFB8, MAPK8IP2, TRIB1, ELOA, RIPK2, EZH1, NCOA7, NEGR1, TYRO3, GNAI3, CDKAL1, ABI1, DLG4, UROS, ID4, HMMR, PPP1R8, F2RL1, FSTL1, PES1, PSMB2, MDH1, WDR37, ATP6V1H, MTF2, STEAP3, KIF5C, ATP6V1E1, CDCA2, SCP2, CHEK1, KIF3C, BCL10, CCR1, AKT2, GABBR1, VASP, NLGN2, TMEM97, KIF18A, HDAC1, ABCD3, PTPN6, L1CAM, PLAT, AAAS, YWHAB, RRM2, TLE3, PLK1, TYMS, B4GALT2, TSPO, HK2, ARHGDIG, H2AX, FGF13, LCAT

Column: 41598_2020_77777_MOESM1_ESM.xlsx-Supplementary_Table_3-Unnamed_314
Caption: The 20**1**  Supplementary tables
Genes (58): TYMS, RER1, KIF3C, ID4, CHI3L1, WDR37, DOP1A, TLX1, HR, PPP1R8, PLAT, KIF18A, SLC25A28, PES1, NCOA7, ATP6V0A1, CDKAL1, MTF2, PSMB2, POLQ, SERTAD3, EVI5, ASPM, TYRO3, L1CAM, GCNT2, NEGR1, ABI1, GNAI3, NUMA1, IGFBP2, ELOA, ARHGDIG, ATRX, HK2, AAAS, TP53, CAPZB, SHC3, BUB3, SF3A3, DLG4, SGMS1, KCNIP2, MOV10, TLE3, F2RL1, CYCS, SNAP91, HOPX, ATP6V1H, RBL1, TUBB, XRCC2, SDC1, POSTN, PTPN6, CDCA2

Column: 41598_2020_77777_MOESM1_ESM.xlsx-Supplementary_Table_3-Unnamed_315
Caption: The 20**1**  Supplementary tables
Genes (28): NCOA7, MOV10, TP53, ATP6V1H, CCR1, MAPK8IP2, EVI5, CDCA2, TUBGCP2, NLGN2, GNAI3, MDK, PSMB2, BCL2L2, SERTAD3, PES1, VASP, IGFBP2, NOTCH2, TSPO, DOCK9, KCNIP2, ATP6V0A1, FSTL1, SPRY4, GCNT2, GABBR1, SRXN1

Column: 41598_2020_77777_MOESM1_ESM.xlsx-Supplementary_Table_3-Unnamed_316
Caption: The 20**1**  Supplementary tables
Genes (28): BCL10, BUB3, NEGR1, DOCK9, YWHAB, UROS, ABI1, NDUFB8, KCNIP2, TMEM97, CDCA2, HDAC1, ELOA, RICTOR, RAD54L, PES1, POLR1D, CYCS, ITPK1, PSMB2, BCL2L2, TUBGCP2, FGF13, PCNA, TP53, MOV10, IDI1, L1CAM

Column: 41598_2020_77777_MOESM1_ESM.xlsx-Supplementary_Table_3-Unnamed_317
Caption: The 20**1**  Supplementary tables
Genes (38): L1CAM, CDCA2, NUMA1, AAAS, CAPZB, FGF13, BCL2L2, GNAI3, IGFBP2, PPP1R8, TMEM97, ELOA, AKT2, PCLAF, TYRO3, CLP1, OAT, WDR37, POLQ, PES1, PCNA, TOP2A, VASP, ARHGDIG, DOCK9, GOT1, ITPK1, YWHAB, KIF3C, HKDC1, SMC4, HEY1, FSTL1, DST, CCR1, KCNIP2, ATRX, SGMS1

Column: 41598_2020_77777_MOESM1_ESM.xlsx-Supplementary_Table_3-Unnamed_318
Caption: The 20**1**  Supplementary tables
Genes (43): TUBGCP2, DLG4, UROS, BCL2L2, PCLAF, CDCA2, CAPZB, SRXN1, YWHAB, CYBB, HS3ST1, RABEP1, TLX1, WDR37, MOV10, ABI1, MDK, SGMS1, DBT, TP53, NCOA7, RAD54L, PPP1R8, CHI3L1, MRTO4, VASP, FGF13, CLP1, TGFB1, GABBR1, AAAS, ATRX, FSTL1, AURKB, DOCK9, HKDC1, ITPK1, KIF3C, TYRO3, GOT1, MAPK8IP2, MAPK9, PES1

Column: 41598_2020_77777_MOESM1_ESM.xlsx-Supplementary_Table_3-Unnamed_319
Caption: The 20**1**  Supplementary tables
Genes (38): BCL2L2, BMP2, SF3A3, EVI5, VASP, HS3ST1, ID4, RABEP1, PES1, RICTOR, NDUFB8, NUMA1, DOCK9, PCNA, MTF2, SLC25A28, DBT, GNAI3, TMEM97, PTPN6, ATP6V1H, TSPO, DLG4, ABCD3, B4GALT2, NLGN2, TP53, POLQ, ELOA, NEGR1, PCLAF, L1CAM, ARHGDIG, ATP6V1E1, LCAT, COL3A1, PLAT, KCNIP2

Column: 41598_2020_77777_MOESM1_ESM.xlsx-Supplementary_Table_3-Unnamed_320
Caption: The 20**1**  Supplementary tables
Genes (33): NUMA1, E2F7, AAAS, COL3A1, HKDC1, ATP6V0A1, NCSTN, CYCS, PSMB2, FGF13, CYBB, DBT, MRTO4, L1CAM, SERTAD3, TMEM97, CDC6, NCOA7, TUBGCP2, NLGN2, RICTOR, NDUFB8, RAD54L, WDR37, GNAI3, SF3A3, STAM, MTF2, DLG5, WASF2, KIF18A, DOCK9, KCNIP2

Column: 41598_2020_77777_MOESM1_ESM.xlsx-Supplementary_Table_3-Unnamed_321
Caption: The 20**1**  Supplementary tables
Genes (38): YWHAB, GABBR1, ARHGDIG, ATRX, DLG4, SERTAD3, PLAT, RER1, CDCA2, NOTCH2, SMC4, RAD54L, FSTL1, STAM, CDKAL1, TMEM97, GNAI3, RICTOR, F2RL1, NFYC, PABPC4, CCR1, HKDC1, WASF2, GCNT2, PES1, CDC6, IGFBP2, TUBB, HDAC1, TYMS, NEGR1, CHI3L1, AAAS, TLX1, CYCS, ID4, HDAC5

Column: 41598_2020_77777_MOESM1_ESM.xlsx-Supplementary_Table_3-Unnamed_322
Caption: The 20**1**  Supplementary tables
Genes (38): POLR1D, TLX1, POLQ, RICTOR, L1CAM, PLAT, ATP6V1E1, GNAI3, B4GALT2, UROS, YWHAB, AAAS, TMEM97, CCR1, ID4, NUMA1, PTPN6, NCOA7, SGMS1, GABBR1, EPB41, NEGR1, SRXN1, FSTL1, GOT1, IDI1, SLC25A28, SERTAD3, TP53, HKDC1, WDR37, PES1, DBT, VASP, RAD54L, NDUFB8, RER1, PEF1

Column: 41598_2020_77777_MOESM1_ESM.xlsx-Supplementary_Table_3-Unnamed_323
Caption: The 20**1**  Supplementary tables
Genes (43): BUB3, ATP6V1H, DOCK9, AAAS, BCL2L2, F2RL1, IDI1, COL3A1, ELOA, HDAC1, CDCA2, HDAC5, KIF5C, MRTO4, CDC25C, HMMR, AKR1A1, POLQ, NEK2, PES1, MDK, NCSTN, UBE2I, PCLAF, CLP1, KIF3C, EVI5, H2AX, TLE3, PSMB2, TMEM97, GNAI3, RIT1, ARHGDIG, CYBB, PEF1, B4GALT2, GOT1, CCNB2, NEGR1, BMP2, VASP, MOV10

Column: 41598_2020_77777_MOESM1_ESM.xlsx-Supplementary_Table_3-Unnamed_324
Caption: The 20**1**  Supplementary tables
Genes (38): TLX1, AKR1A1, TSPO, RER1, B4GALT2, ASPM, MRTO4, NCOA7, FSTL1, NDUFB8, KIF3C, SRXN1, TGFB1, BUB3, ABI1, POSTN, DST, SMOC1, TUBGCP2, PCLAF, NCSTN, ARHGDIG, DNAJC12, CYCS, HS3ST1, CDCA2, EPB41, L1CAM, DLG5, ATP6V1E1, SF3A3, STAM, AURKB, PEF1, DBT, NLGN2, ABCD3, MTF2

Column: 41598_2020_77777_MOESM1_ESM.xlsx-Supplementary_Table_3-Unnamed_325
Caption: The 20**1**  Supplementary tables
Genes (33): KCNIP2, MDK, PSENEN, SRXN1, HDAC1, TLX1, AAAS, B4GALT2, PLAT, EPB41, YWHAB, ITPK1, HR, PCLAF, PTPN6, BUB3, MDH1, NEGR1, AKT2, VASP, SLC25A28, DBT, DST, CYCS, RAD54L, DLG4, RICTOR, XRCC2, HS3ST1, RIPK2, MTF2, DOCK9, NLGN2

Column: 41598_2020_77777_MOESM1_ESM.xlsx-Supplementary_Table_3-Unnamed_326
Caption: The 20**1**  Supplementary tables
Genes (38): FGF13, SERTAD3, CYCS, RER1, BUB3, HDAC1, TUBB, MOV10, RIT1, HK2, SLC25A28, ARHGDIG, NCSTN, H2AX, IGFBP2, AAAS, ABCD3, RAD54L, NFYC, GCNT2, CAPZB, CCR1, DOCK9, RICTOR, TYRO3, DLG4, ITPK1, SRXN1, RABEP1, PCLAF, BCL10, KCNIP2, CDCA2, NCOA7, GABBR1, NUMA1, HEY1, TLE3

Column: 41598_2020_77777_MOESM1_ESM.xlsx-Supplementary_Table_3-Unnamed_327
Caption: The 20**1**  Supplementary tables
Genes (28): ATP6V1E1, CYCS, PLAT, L1CAM, CDKAL1, ELOA, RICTOR, TSPO, MTF2, CAPZB, SPRY4, GOT1, SERTAD3, KIF18A, STEAP3, MRTO4, GUCY1A1, ABCD3, BUB3, PES1, PLK1, NLGN2, PCLAF, PPP1R8, RAD54L, BCL2L2, MOV10, KCNIP2

Column: 41598_2020_77777_MOESM1_ESM.xlsx-Supplementary_Table_3-Unnamed_328
Caption: The 20**1**  Supplementary tables
Genes (43): CHI3L1, TGFB1, ATRX, IGFBP2, MTF2, SF3A3, TLX1, BCL2L2, ABCD3, ELOA, RABEP1, KIF18A, CYBB, COL3A1, HDAC1, MOV10, PES1, DLG4, SRXN1, TUBGCP2, NDUFB8, PCLAF, SERTAD3, DST, AAAS, SMOC1, BMP2, TP53, SLC25A28, PPP1R8, NEGR1, FGF13, ABI1, GOT1, TLE3, RER1, POLQ, SMC4, NUMA1, E2F7, EZH1, HKDC1, PLAT

Column: 41598_2020_77777_MOESM1_ESM.xlsx-Supplementary_Table_3-Unnamed_329
Caption: The 20**1**  Supplementary tables
Genes (38): PPP1R8, CYCS, ID4, HEY1, AURKA, NEGR1, ITPK1, GNAI3, HK2, GCNT2, NUMA1, HKDC1, CLP1, STAM, RER1, SPRY4, AKR1A1, RICTOR, HDAC1, HR, VASP, SLC25A28, CDCA2, NDUFB8, ATRX, ELOA, NLGN2, PSMB2, AAAS, PTPN6, KCNIP2, RBL1, ATP6V1E1, XRCC2, MAPK8IP2, CDC6, UBE2I, RAD54L

Column: 41598_2020_77777_MOESM1_ESM.xlsx-Supplementary_Table_3-Unnamed_330
Caption: The 20**1**  Supplementary tables
Genes (43): ATP6V1E1, HKDC1, PPP1R8, SRXN1, CAPZB, VASP, CCR1, DOCK9, IGFBP2, FGF13, NEGR1, CHI3L1, ITPK1, B4GALT2, DLG4, SHC3, SF3A3, SERTAD3, SGMS1, BCL2L2, HR, DLG5, ABI1, HDAC1, ID4, ATP6V1H, SLC25A28, RBP1, PCLAF, NUMA1, AAAS, UBE2I, PES1, CLP1, FSTL1, TP53, WASF2, RICTOR, DTNB, TLE3, LCAT, SMC4, ELOA

Column: 41598_2020_77777_MOESM1_ESM.xlsx-Supplementary_Table_3-Unnamed_331
Caption: The 20**1**  Supplementary tables
Genes (38): CCR1, SERTAD3, CDCA2, COL3A1, BUB3, HK2, RABEP1, RAD54L, TLX1, HDAC5, MRTO4, CYCS, EPB41, SRXN1, SCP2, AAAS, RICTOR, FGF13, TP53, NOTCH2, HKDC1, ITPK1, BCL2L2, KIF3C, DOCK9, PES1, TYRO3, MOV10, ABCD3, L1CAM, DLG4, PCLAF, NLGN2, TGFB1, PLAT, PSMB2, TYMS, PPP1R8

Column: 41598_2020_77777_MOESM1_ESM.xlsx-Supplementary_Table_3-Unnamed_332
Caption: The 20**1**  Supplementary tables
Genes (43): ATP6V0A1, BUB3, MRTO4, UBE2I, SLC25A28, TUBGCP2, YWHAB, HDAC5, H2AX, SERTAD3, ARHGDIG, BCL2L2, CLP1, TYMS, SMOC1, WDR37, MDH1, KIF5C, RIT1, EPB41, NCOA7, EVI5, SPRY4, BCL10, STAM, LCAT, ABI1, XRCC2, ID4, ATRX, CCNB2, HK2, AAAS, KIF3C, KCNIP2, GCNT2, HDAC1, PTTG1, ABCD3, DOP1A, STEAP3, SERBP1, NDUFB8

Column: 41598_2020_77777_MOESM1_ESM.xlsx-Supplementary_Table_3-Unnamed_333
Caption: The 20**1**  Supplementary tables
Genes (48): H2AX, BUB3, SCP2, ATP6V1E1, DBT, SLC25A28, SF3A3, UBE2I, DST, KCNIP2, SRXN1, CCR1, ELOA, YWHAB, CDKAL1, PCLAF, PLAT, MTF2, STAM, SMOC1, ETHE1, PES1, RICTOR, FSTL1, RER1, NUMA1, ABCB9, TUBGCP2, NEGR1, MAPK8IP2, CLP1, LCAT, HDAC1, WDR37, POLQ, BCL10, E2F7, NOTCH2, BCL2L2, TYRO3, CAPZB, XRCC2, ATRX, TLX1, GCNT2, ATP6V1H, CENPA, CYBB

Column: 41598_2020_77777_MOESM1_ESM.xlsx-Supplementary_Table_3-Unnamed_334
Caption: The 20**1**  Supplementary tables
Genes (38): NLGN2, RIPK2, ATP6V1H, E2F7, PES1, CDC20, DST, TGFB1, AKR1A1, FSTL1, DLG4, HDAC1, CDCA2, IDI1, DOCK9, STAM, DBT, ITPK1, KCNIP2, OAT, CCR1, BCL2L2, POLR1D, NUMA1, SRXN1, SNAP91, TP53, NCOA7, TMEM97, ATP6V1E1, NFYC, SLC25A28, GNAI3, NDUFB8, ABCD3, BMP2, SMOC1, MRTO4

Column: 41598_2020_77777_MOESM1_ESM.xlsx-Supplementary_Table_3-Unnamed_335
Caption: The 20**1**  Supplementary tables
Genes (33): GOT1, ABCD3, DOP1A, CCR1, PLAT, HDAC5, POLQ, PCLAF, SHC3, CCNB2, NCOA7, CYCS, NLGN2, BCL2L2, SMOC1, DBT, MOV10, TP53, TYMS, SF3A3, CDKAL1, AAAS, BUB3, TLX1, FSTL1, DLG4, KCNIP2, HEY1, ATP6V1E1, ATRX, B4GALT2, YWHAB, ABI1

Column: 41598_2020_77777_MOESM1_ESM.xlsx-Supplementary_Table_3-Unnamed_336
Caption: The 20**1**  Supplementary tables
Genes (43): TMEM97, E2F7, DLG4, FGF13, ELOA, MOV10, TYRO3, NLGN2, POLR1D, NDUFB8, UROS, ATRX, GNAI3, DLG5, GABBR1, IGFBP2, CDKAL1, CYBB, SRXN1, NEGR1, EPB41, DTNB, GOT1, TP53, MRTO4, CAPZB, YWHAB, HDAC5, PES1, WASF2, FSTL1, PCLAF, KCNIP2, SLC25A28, RICTOR, BUB3, STAM, PPP1R8, SMOC1, IDI1, PLAT, WDR37, AAAS

Column: 41598_2020_77777_MOESM1_ESM.xlsx-Supplementary_Table_3-Unnamed_337
Caption: The 20**1**  Supplementary tables
Genes (33): SHC3, HKDC1, VASP, TP53, MDK, WDR37, GOT1, HYCC2, RER1, TUBGCP2, NOTCH2, CDCA2, TSPO, GABBR1, ARHGDIG, YWHAB, FGF13, DST, ABCD3, ABI1, TMEM97, ATRX, BMP2, IDI1, ITPK1, ASPM, CHEK1, NFYC, IGFBP2, L1CAM, SERTAD3, DOCK9, BUB3

Column: 41598_2020_77777_MOESM1_ESM.xlsx-Supplementary_Table_3-Unnamed_338
Caption: The 20**1**  Supplementary tables
Genes (33): SRXN1, SGMS1, STAM, BUB3, ATP6V1H, HR, LCAT, PSMB2, DST, NUMA1, CDKAL1, AURKA, CCNB2, PTTG1, WASF2, BCL10, TMEM97, HS3ST1, SPRY4, UROS, MRTO4, RAD54L, DLG4, SDC1, TYMS, ELOA, FGF13, TLE3, HDAC5, SF3A3, GOT1, EVI5, HYCC2

Column: 41598_2020_77777_MOESM1_ESM.xlsx-Supplementary_Table_3-Unnamed_339
Caption: The 20**1**  Supplementary tables
Genes (33): DST, EPB41, HKDC1, RER1, CYCS, KCNIP2, CCNB2, DBT, GABRA3, STAM, SRXN1, UROS, AAAS, NOTCH2, TP53, NCOA7, BCL2L2, GABBR1, SGMS1, TLX1, KIF3C, ITPK1, BUB3, RRM2, AKR1A1, DLG5, SHC3, NUMA1, L1CAM, GOT1, GNAI3, ABI1, PABPC4

Column: 41598_2020_77777_MOESM1_ESM.xlsx-Supplementary_Table_3-Unnamed_340
Caption: The 20**1**  Supplementary tables
Genes (28): DLG5, ABCD3, BUB3, DBT, DLG4, RICTOR, ELOA, GNAI3, MRTO4, GOT1, HS3ST1, SGMS1, NDUFB8, UBE2I, ARHGDIG, TMEM97, ATP6V1E1, GABBR1, CAPZB, NCOA7, ITPK1, BCL2L2, SLC25A28, CCR1, PCLAF, IGFBP2, KCNIP2, TYMS

Column: 41598_2020_77777_MOESM1_ESM.xlsx-Supplementary_Table_3-Unnamed_341
Caption: The 20**1**  Supplementary tables
Genes (33): NEGR1, KCNIP2, DLG5, MTF2, ABCD3, CDCA2, F2RL1, NLGN2, GABBR1, WDR37, DOCK9, RAD54L, LCAT, TMEM97, NCOA7, POLQ, EVI5, PLAT, TP53, GNAI3, DTL, AURKA, B4GALT2, HDAC5, TGFB1, DBT, IGFBP2, IDI1, AKR1A1, L1CAM, TSPO, MRTO4, NCSTN

Column: 41598_2020_77777_MOESM1_ESM.xlsx-Supplementary_Table_3-Unnamed_342
Caption: The 20**1**  Supplementary tables
Genes (53): CHEK1, RBP1, NCOA7, XRCC2, EVI5, HK2, SCP2, AURKB, TMEM97, RAD54L, AAAS, RABEP1, UROS, RBL1, SF3A3, POLR1D, PPP1R8, DST, STAM, DLG4, HS3ST1, SMC4, PLAT, ATRX, IGFBP2, MAPK8IP2, CYCS, CAPZB, DTL, KCNIP2, PCLAF, ATP6V1E1, HKDC1, BCL2L2, CCR1, ASPM, UBE2I, GCNT2, SERBP1, SPRY4, GABBR1, ETHE1, FSTL1, NLGN2, MTF2, F2RL1, MOV10, NOTCH2, ABI1, PTTG1, PSENEN, AKR1A1, CCNE1

Column: 41598_2020_77777_MOESM1_ESM.xlsx-Supplementary_Table_3-Unnamed_343
Caption: The 20**1**  Supplementary tables
Genes (38): NEGR1, NDUFB8, TP53, BUB3, TLE3, ITPK1, POLQ, TYRO3, NCOA7, TMEM97, NUMA1, RRM2, CYBB, HDAC1, FGF13, GCNT2, SRXN1, PLAT, GNAI3, LCAT, NLGN2, AAAS, HS3ST1, HKDC1, MRTO4, UROS, MTF2, SF3A3, WDR37, PEF1, IDI1, L1CAM, DLG4, ARHGDIG, CCR1, PSMB2, ABCB9, CDKAL1

Column: 41598_2020_77777_MOESM1_ESM.xlsx-Supplementary_Table_3-Unnamed_344
Caption: The 20**1**  Supplementary tables
Genes (33): ARHGDIG, BUB3, NUMA1, AKT2, ID4, CYBB, CENPA, SMC4, DTL, ATP6V1H, SF3A3, RICTOR, FSTL1, AAAS, NLGN2, PLK1, SLC25A28, ATRX, BCL10, MRTO4, SERTAD3, DBT, GCNT2, DLG5, CCR1, GOT1, VASP, ELOA, HR, PSMB2, DOCK9, RER1, L1CAM

Column: 41598_2020_77777_MOESM1_ESM.xlsx-Supplementary_Table_3-Unnamed_345
Caption: The 20**1**  Supplementary tables
Genes (48): L1CAM, STAM, ATP6V1E1, AKR1A1, TLE3, HS3ST1, RIT1, ARHGDIG, EVI5, UROS, E2F7, DST, POSTN, DOCK9, NLGN2, AKT2, EPB41, FSTL1, CDKAL1, SRXN1, ABI1, TLX1, HDAC5, MRTO4, NDUFB8, TGFB1, SF3A3, EZH1, BUB3, PES1, MDK, GCNT2, TP53, KCNIP2, VASP, SCP2, CDCA2, PTTG1, ATRX, RAD54L, SMOC1, ABCB9, CCR1, GOT1, SLC25A28, PCLAF, PLK1, F2RL1

Column: 41598_2020_77777_MOESM1_ESM.xlsx-Supplementary_Table_3-Unnamed_346
Caption: The 20**1**  Supplementary tables
Genes (38): SF3A3, CDCA2, NEGR1, MOV10, KCNIP2, AAAS, IGFBP2, FGF13, ITPK1, ATP6V1H, E2F7, B4GALT2, GABBR1, SERTAD3, NUMA1, HR, VASP, SRXN1, MAPK9, FSTL1, CHI3L1, ATP6V1E1, NCOA7, ELOA, RAD54L, EPB41, L1CAM, SMC4, RABEP1, TMEM97, DLG4, CCR1, TP53, HDAC1, DOCK9, RICTOR, RIT1, PES1

Column: 41598_2020_77777_MOESM1_ESM.xlsx-Supplementary_Table_3-Unnamed_347
Caption: The 20**1**  Supplementary tables
Genes (63): HKDC1, GPR132, TLE3, CDCA2, RICTOR, NCSTN, GCNT2, ARHGDIG, NFYC, BCL10, MDK, PEF1, TMEM97, RIT1, YWHAB, CCR1, DST, SPRY4, ETHE1, UROS, TAF12, GOT1, DLG4, RRM2, WASF2, GABBR1, AAAS, SGMS1, NCOA7, B4GALT2, KIF5C, BCL2L2, MOV10, PCLAF, RAD54L, POLQ, PABPC4, ITPK1, RABEP1, VASP, NEK2, SERTAD3, NOTCH2, ABCD3, XRCC2, MADD, H2AX, POLR1D, PLK1, PSENEN, TYMS, PTPN6, ATP6V0A1, TP53, SCP2, CCNB2, EPB41, WDR37, POSTN, SERBP1, GNAI3, FGF13, SHC3

Column: 41598_2020_77777_MOESM1_ESM.xlsx-Supplementary_Table_3-Unnamed_348
Caption: The 20**1**  Supplementary tables
Genes (43): COL3A1, ELOA, DLG4, TUBGCP2, TP53, HKDC1, SF3A3, TRIB1, ATP6V1E1, IGFBP2, TYMS, VASP, DOCK9, SHC3, PLAT, NLGN2, DST, NCOA7, NOTCH2, PLK1, WDR37, DTL, KCNIP2, RBL1, ID4, MRTO4, DLG5, CDCA2, STAM, DBT, F2RL1, GCNT2, MOV10, HDAC5, CCNE1, ABCB9, RICTOR, EVI5, BUB3, TMEM97, IDI1, RER1, SMOC1

Column: 41598_2020_77777_MOESM1_ESM.xlsx-Supplementary_Table_3-Unnamed_349
Caption: The 20**1**  Supplementary tables
Genes (28): FGF13, TUBGCP2, PPP1R8, HKDC1, L1CAM, KIF3C, CCR1, HS3ST1, GABBR1, PSMB2, POLQ, DTL, SGMS1, ABCD3, AAAS, DLG4, DOP1A, MOV10, IGFBP2, PES1, MRTO4, TMEM97, GOT1, NUMA1, NCOA7, DLG5, BUB3, KCNIP2

Column: 41598_2020_77777_MOESM1_ESM.xlsx-Supplementary_Table_3-Unnamed_350
Caption: The 20**1**  Supplementary tables
Genes (28): PPP1R8, TMEM97, HR, RABEP1, PSMB2, PES1, GUCY1A1, SGMS1, NOTCH2, EVI5, NUMA1, NDUFB8, BCL10, RIT1, AKR1A1, ARHGDIG, WASF2, FSTL1, L1CAM, TYMS, RICTOR, VASP, DLG4, KCNIP2, CLP1, ATRX, SF3A3, TLE3

Column: 41598_2020_77777_MOESM1_ESM.xlsx-Supplementary_Table_3-Unnamed_351
Caption: The 20**1**  Supplementary tables
Genes (33): RBL1, PLAT, NOTCH2, TMEM97, SERTAD3, ATRX, SRXN1, ITPK1, BUB3, HKDC1, MOV10, GNAI3, ATP6V1H, AAAS, HDAC5, TYMS, NCOA7, UROS, TLX1, GUCY1A1, NLGN2, ABI1, BCL2L2, VASP, SHC3, NDUFB8, SGMS1, DLG4, DST, TP53, TGFB1, PPP1R8, GABBR1

Column: 41598_2020_77777_MOESM1_ESM.xlsx-Supplementary_Table_3-Unnamed_352
Caption: The 20**1**  Supplementary tables
Genes (33): UROS, NDUFB8, POLQ, SERTAD3, NUMA1, DBT, TMEM97, SRXN1, SF3A3, TYMS, IGFBP2, YWHAB, HR, MRTO4, NEGR1, XRCC2, VASP, CCR1, GABBR1, PPP1R8, EPB41, ID4, ATRX, CDCA2, FGF13, PES1, GOT1, RIT1, KCNIP2, FSTL1, TOP2A, AAAS, B4GALT2

Column: 41598_2020_77777_MOESM1_ESM.xlsx-Supplementary_Table_3-Unnamed_353
Caption: The 20**1**  Supplementary tables
Genes (33): VASP, RAD54L, ITPK1, CYBB, NFYC, RICTOR, HS3ST1, DLG4, RIPK2, SPRY4, CLP1, NCOA7, CYCS, ATP6V1E1, NDUFB8, KCNIP2, RBL1, MRTO4, ELOA, NLGN2, PEF1, DOCK9, BUB3, TOP2A, ID4, TYMS, LCAT, GNAI3, UROS, SERBP1, GABBR1, POLR1D, HKDC1

Column: 41598_2020_77777_MOESM1_ESM.xlsx-Supplementary_Table_3-Unnamed_354
Caption: The 20**1**  Supplementary tables
Genes (38): MOV10, POLQ, NEGR1, TP53, SERTAD3, PCLAF, AKR1A1, FSTL1, POSTN, GABBR1, L1CAM, PCNA, SRXN1, FGF13, HS3ST1, UROS, F2RL1, ABI1, ELOA, ATRX, AAAS, GOT1, RIPK2, MRTO4, NDUFB8, DLG4, PSMB2, NLGN2, TYMS, ATP6V1E1, SGMS1, PES1, UBE2I, MTF2, CDCA2, CDC6, VASP, ABCD3

Column: 41598_2020_77777_MOESM1_ESM.xlsx-Supplementary_Table_3-Unnamed_355
Caption: The 20**1**  Supplementary tables
Genes (38): DOCK9, L1CAM, TP53, ITPK1, TUBB, PTPN6, MAPK9, SGMS1, ABI1, TGFB1, WDR37, DST, ID4, BUB3, TLE3, UROS, HDAC1, NLGN2, NEGR1, DLG4, PCLAF, PSMB2, EPB41, H2AX, RER1, SHC3, GABBR1, DAP, MOV10, NUMA1, LCAT, TMEM97, GNAI3, TYMS, BCL10, FSTL1, GUCY1A1, ABCD3

Column: 41598_2020_77777_MOESM1_ESM.xlsx-Supplementary_Table_3-Unnamed_356
Caption: The 20**1**  Supplementary tables
Genes (38): ATP6V1E1, SF3A3, CDCA2, GCNT2, SLC25A28, ELOA, H2AX, LCAT, AURKB, SERTAD3, MTF2, NDUFB8, SRXN1, HDAC1, NLGN2, HR, ID4, RAD54L, IDI1, PSMB2, FSTL1, ATP6V0A1, TUBGCP2, E2F7, ARHGDIG, TGFB1, GOT1, NCOA7, FGF13, KIF3C, GNAI3, PCNA, XRCC2, PLAT, ATRX, UBE2I, PCLAF, DLG5

Column: 41598_2020_77777_MOESM1_ESM.xlsx-Supplementary_Table_3-Unnamed_357
Caption: The 20**1**  Supplementary tables
Genes (33): TYMS, FSTL1, SLC25A28, ABCD3, BCL10, BCL2L2, TSPO, ABI1, GOT1, BUB3, PSMB2, TUBGCP2, CDKAL1, NOTCH2, TGFB1, MRTO4, TLE3, SGMS1, CYCS, UROS, LCAT, PCLAF, L1CAM, ELOA, TYRO3, RIPK2, FGF13, GNAI3, RBL1, AAAS, GABBR1, DBT, HS3ST1

Column: 41598_2020_77777_MOESM1_ESM.xlsx-Supplementary_Table_3-Unnamed_358
Caption: The 20**1**  Supplementary tables
Genes (38): HEY1, CYCS, SGMS1, GNAI3, RAD54L, BMP2, CHI3L1, MRTO4, POLQ, EPB41, CHEK1, DBT, L1CAM, UROS, NEGR1, ABCB9, HR, PCNA, CLP1, XRCC2, RICTOR, GOT1, RBL1, GABBR1, GCNT2, E2F7, ATP6V1E1, TYMS, NUMA1, EVI5, KIF3C, HS3ST1, NOTCH2, MDK, CAPZB, MTF2, PLAT, SRXN1
